Source: Rummagene, which extracts columns of genes from supplementary tables. Genes are given as human symbols even where the study used another organism, and not in the table's order.

Genes (9): DDX60 HERC6 IFI44 IFIT1 IFIT2 MX1 MX2 OAS2 OAS3
Column: 13046_2021_1962_MOESM1_ESM.docx-0-Gene_human
Caption: was identified as the most significantly enriched biological process (adjusted p-value ≤0.0001) (Supplementary Fig. **S1**)  Additional file 1

Genes (48): ADM ALPG APOE B3GNT7 BHLHE40 BIRC3 BNIP5 CAVIN1 CD55 CEACAM5 CEACAM6 CYP1A1 DHRS2 DUSP5 EMP3 FGFBP1 FSCN1 GADD45B GEM HLA-B HMGCS1 HSPA1A HSPA1B HSPA6 IFI27 IFI44 IFI6 IFITM3 INSIG1 KRT13 MAFB MAFF MMP7 MSMO1 MT2A NEURL3 PI3 PRSS1 RBPMS2 RND1 SNAI1 TIMP2 TIPARP TNF TNFSF9 UBE2L6 VNN1 ZNF165
Column: 13046_2021_1962_MOESM1_ESM.docx-1-Unnamed_0; 13046_2021_1962_MOESM1_ESM.docx-1-Unnamed_2
Caption: was identified as the most significantly enriched biological process (adjusted p-value ≤0.0001) (Supplementary Fig. **S1**)  Additional file 1

Genes (43): ADAMTS6 ALDH1A1 ANXA13 ARSL ATOH1 ATOH8 CACNA1D CDCA7 CLRN3 CSPG4 CTDSP1 CXCR4 CYP2B6 DEPTOR DLL1 FERMT1 FFAR2 GJC2 HEPACAM2 HES6 HMGCS2 IFT70B IHH KLK12 KRCC1 LFNG LRRC31 MYB NEUROG3 NOX1 PAX4 POU2AF3 PRMT6 REG4 RSPO1 SLC38A11 SLC7A2 SLITRK6 SOX4 ZNF497 ZNF613 ZNF75D ZNF780B
Column: 13046_2021_1962_MOESM1_ESM.docx-2-Unnamed_0
Caption: was identified as the most significantly enriched biological process (adjusted p-value ≤0.0001) (Supplementary Fig. **S1**)  Additional file 1

Genes (43): ADAMTS6 ALDH1A1 ANXA13 ARSL ATOH1 ATOH8 CACNA1D CDCA7 CLRN3 CSPG4 CTDSP1 CXCR4 CYP2B6 DEPTOR DLL1 FCGBP FERMT1 FFAR2 GJC2 HEPACAM2 HES6 HMGCS2 IHH KLK12 KRCC1 LFNG LRRC31 MYB NEUROG3 NOX1 PAX4 POU2AF3 PRMT6 REG4 RSPO1 SLC38A11 SLC7A2 SLITRK6 SOX4 ZNF497 ZNF613 ZNF75D ZNF780B
Column: 13046_2021_1962_MOESM1_ESM.docx-2-Unnamed_2
Caption: was identified as the most significantly enriched biological process (adjusted p-value ≤0.0001) (Supplementary Fig. **S1**)  Additional file 1

Genes (27): CTH DDX60 DHRS2 EEF1A2 HBA2 HLA-B IFI27 IFI44 IFI6 IFIT1 IFIT2 IFIT3 IFITM1 IFITM3 MX1 MX2 NXNL1 OAS2 OAS3 ODAD4 PARP10 PARP9 PLEKHA4 PROX1 RSAD2 TAP1 UBE2L6
Column: 13046_2021_1962_MOESM1_ESM.docx-4-Symbol
Caption: was identified as the most significantly enriched biological process (adjusted p-value ≤0.0001) (Supplementary Fig. **S1**)  Additional file 1

Paper: PMC8106844
